Paper: PMC10088926
Source: Rummagene, which extracts columns of genes from supplementary tables. Genes are given as human symbols even where the study used another organism, and not in the table's order.

Column: IENZ_38_2198163.nxml--Atom
Caption: molecular system. The atomic charges of the considered atoms were calculated, as shown in **Table 6**  Mulliken atomic charges of 3a calculated at DFT/B3LYP/6-31G* level of theoryC1C3C4C5C7C8C9
Genes (5): C3, C9, C4A, C7, C5
